Paper: PMC5974302
Source: Rummagene, which extracts columns of genes from supplementary tables. Genes are given as human symbols even where the study used another organism, and not in the table's order.

Column: 41598_2018_26670_MOESM2_ESM.xlsx-Supp_Table_1-Supplementary_Table_1
Caption: We identified a total of 53 and 234 differentially (False Discovery Rate < 0.**1**)  Supplementary Tables 1-6
Genes (53): ARRDC3 AVPI1 BCL3 BTG1 CCN1 CCN2 CEBPB CEBPD CHMP1B DDIT4 DMBT1 DUSP1 DUSP10 DUSP4 DUSP5 DUSP6 ETS2 FILIP1L GADD45A HAS1 HOXA3 HOXA5 ID3 IER3 ITPRIP JUN KLF9 MAFB NFIL3 NR4A2 NR4A3 PCF11 PDE4B PDE4D PER1 PLK2 PPP1R3B PTGS2 RASD1 RGS2 RHOB SGK1 SIK1 SNAI2 SOWAHC TBX3 TENT5A TGIF1 THBD VEGFA ZNF281 ZNF331 ZNF93

Column: 41598_2018_26670_MOESM2_ESM.xlsx-Supp_Table_2-Supplementary_Table_2
Caption: We identified a total of 53 and 234 differentially (False Discovery Rate < 0.**1**)  Supplementary Tables 1-6
Genes (226): ADAMTS4 ADM AKAP12 AMIGO2 ANGPTL4 ANKRD1 ARC AREG ARID3B ARID5B ARL4D ARRDC2 ARRDC3 ARSJ ATG101 ATOH8 AVPI1 B4GALT1 BAG1 BCL3 BCOR BDNF BHLHE40 BIRC3 C11orf96 C5AR2 CAMKK1 CBARP CBX8 CCDC71L CCN1 CCN2 CD200 CD55 CDC42EP3 CDK17 CEBPB CEBPD CHAMP1 CHMP1B CLCN2 CLK1 CPEB2 CPEB4 CRISPLD2 CSF3 CSNK1E CTH CXCL2 CYP1B1 DDIT4 DLX2 DMBT1 DUSP1 DUSP10 DUSP5 DUSP6 EDN1 EGR1 EGR3 EIF1AD ENC1 ETS1 ETS2 F3 FAM167A FBXO30 FGF5 FILIP1L FLVCR2 FOSB FOSL1 FOSL2 FOXD1 FOXF1 FOXL1 FOXO1 FST GABARAPL1 GADD45A GADD45B GAS1 GATA2 GEM GLIS2 GPCPD1 GRAMD1B GTF2IRD1 GZF1 HAS1 HERPUD1 HEXIM1 HJURP HOXA3 HOXA5 HOXD8 HYLS1 ID1 ID2 ID3 IER2 IER3 IER5 IER5L IL11 IL24 INHBA INSIG1 IRAK2 IRF2BP2 IRS2 ITPRIP JOSD1 JUN JUND KLF15 KLF4 KLF6 KLF7 KLF9 KRTAP2-1 MACIR MAFK MAP3K8 MARS2 MEDAG MEF2D METRNL MN1 NFIL3 NPTX1 NR4A2 NUAK2 OSGIN1 OXTR PCDH9 PCF11 PDE10A PDE4B PDE4D PER1 PHF13 PHF23 PLAT PLIN2 PLK2 PLPP3 PPP1R15A PPP1R18 PPP1R3B PPP1R3C PRDM1 PRR15 PTGS2 PTP4A1 PTPRN RAB3A RASD1 RBM39 REL RGMB RGS2 RGS3 RGS4 RHOB RIN2 RRAD RSRP1 SAT1 SGK1 SH2D2A SHC4 SIK1 SIK2 SIM2 SIX4 SLC19A2 SLC7A5 SMOC1 SNAI1 SNAI2 SNX18 SOCS3 SOCS5 SPACA6 SPOCD1 SPRY2 SPRY4 SSTR1 ST3GAL1 STC1 SYNPO SYTL2 TBX3 TCF21 TGIF1 THBS1 TM4SF1 TNFAIP3 TNFRSF1B TNS4 TOB1 TOB2 TRAF4 TRIB1 TRIB2 TRIM8 TRMT10C TSC22D3 TSPYL2 TUBB2A TXNIP UGCG USP36 VAMP1 VEGFA WDR91 XIRP1 ZC3H12C ZFP36 ZFP36L2 ZNF175 ZNF217 ZNF24 ZNF281 ZNF93

Column: 41598_2018_26670_MOESM2_ESM.xlsx-Supp_Table_3-Supplementary_Table_3
Caption: We identified a total of 53 and 234 differentially (False Discovery Rate < 0.**1**)  Supplementary Tables 1-6
Genes (45): ARRDC3 AVPI1 BCL3 CCN1 CCN2 CEBPB CEBPD CHMP1B DDIT4 DMBT1 DUSP1 DUSP10 DUSP5 DUSP6 ETS2 FILIP1L GADD45A HAS1 HOXA3 HOXA5 ID3 IER3 ITPRIP JUN KLF9 NFIL3 NR4A2 PCF11 PDE4B PDE4D PER1 PLK2 PPP1R3B PTGS2 RASD1 RGS2 RHOB SGK1 SIK1 SNAI2 TBX3 TGIF1 VEGFA ZNF281 ZNF93

Column: 41598_2018_26670_MOESM2_ESM.xlsx-Supp_Table_5-Supplementary_Table_5
Caption: We identified a total of 53 and 234 differentially (False Discovery Rate < 0.**1**)  Supplementary Tables 1-6
Genes (64): ARID3A CEBPA CREB1 CTCF E2F1 EBF1 ELF5 ELK1 ELK4 ESR1 ESR2 FEV FOXA1 FOXD1 FOXF2 FOXI1 FOXO3 GABPA HINFP HLF HNF1A HNF1B HNF4A HOXA5 INSM1 IRF1 IRF2 JUN MAX MEF2A NFATC2 NFE2L2 NFIL3 NFKB1 NFYA NHLH1 NKX3-1 NR2F1 NR3C1 NR4A2 PBX1 PLAG1 PPARG REL RELA REST RREB1 RUNX1 SOX9 SP1 SPI1 SPIB SRF SRY STAT1 TBP TBXT TEAD1 TF TP53 USF1 YY1 ZEB1 ZNF354C
